Source: Rummagene, which extracts columns of genes from supplementary tables. Genes are given as human symbols even where the study used another organism, and not in the table's order.

Genes (15): CDKN2A, DAB2, E2F3, FN1, KLF4, MDM2, MYC, RAF1, RB1, S100A8, SFRP1, TP53, TUSC3, UBR5, VCAN
Column: 1471-2407-9-149.nxml--Gene
Caption: Fifteen unstable chromosomal regions were identified using the SNP microarray data (see Additional Files **2**)  Selected gene loci, gene IDs, cytoband and genomic annotation of the amplicons used for QPCR validationS100A8FN1RAF1DAB2CSPG2E2F3SFRP1TUSC3EDD1MYCCDKN2AKLF4MDM2RB1TP53

Paper: PMC2696467
